Paper: PMC4054781
Gene lists read by software from the paper's tables and supplementary files (Rummagene). Names were converted to human gene symbols, whatever the organism studied; row order is not kept.

Column: gb-2013-14-9-r99-S7.xlsx-MO_OC_Hypometh_Overexpr-Unnamed_11
Caption: and 280 genes were both hypermethylated and repressed at the selected thresholds (Additional file **7**)  Additional file 7List of genes with an inverse relationship between DNA methylation and expression change (FC <0.5 orFC >2; FDR <0.05 for both DNA methylation and expression data)  Click here for file
Genes (446): BMAL2 GFOD1 GSTT1 CPM COLGALT1 RIN2 CD81 ARHGAP25 NPC1 HEG1 ZNF232 LIF AP3M2 TIMP2 CTSB PHTF2 ADARB1 BTBD7 SLC39A1 EPAS1 CD40 APBB2 IVNS1ABP PDGFC ATG7 IGF2R LRP8 DSE SH3RF1 AHRR GALNT6 RBSN TIMM10B SLC6A12 GNL3 HNMT FMNL3 GNPDA1 ADAMDEC1 SOAT1 RBM47 YWHAG NCEH1 GALM ADORA3 PRELID3A NUP62 ARID5B DNAJB6 RORA IFI6 PPARA MSC GEM FNIP2 CLIC4 SPIRE1 KCNMA1 TPM4 USP12 VASH1 HSD17B4 BMP2K NFE2L1 SYNRG ALAS1 CYREN STAMBPL1 S100A3 HTRA1 SPSB1 TBC1D2B FAM107B SLC16A1 GNS CTSK TTYH3 FMNL2 ZEB2 N4BP1 MGLL PLEKHO2 SPRED2 EPS8 TIGAR IL18BP MLPH DAB2 CCR1 AAK1 PLTP FEM1B RAB10 NFU1 SLC29A3 FPR3 SEPHS2 TRIM27 SLAMF9 RETREG1 BCAP29 PLD1 DHCR24 PDLIM4 TUBA1C SEC22B ATP2B2 TBL1XR1 SIRPA GPR68 PAPSS1 PDE2A C2 WDR20 PPARG CCL13 GPR137B STIP1 PRORP SCOC CD109 CDK4 DNASE2B ABCA1 ATF5 PRKCH HYAL2 MCRIP2 BLNK TRIP13 CD59 AMPD3 PARP12 SAV1 ST7 SPON2 PPP2R3A DYRK3 MR1 AGRN SCARB2 CLTC RHEB HSD17B12 ATP6AP2 SCARB1 CD276 ITPR1 IFT122 DRC9 CAB39L CTSL ACP5 CCL18 SUPT7L SPRED1 TRIM9 RAPGEF6 GPD2 ASPH GOLIM4 CCRL2 NAV2 FARP1 NUPR1 PRKCA UAP1L1 SLC7A8 C8orf76 MGAT5 SERPING1 CTSZ IL18 CREB3L2 MSR1 MITF MRTO4 ZNF462 ITGA2 SLAMF8 SC5D CD68 FAS GIPC1 ITGB1BP1 FCRLB TMCC1 MKLN1 LPAR1 YIPF4 FYCO1 GJB2 TTLL5 HECTD2 TMEM144 AGO2 HGSNAT KIFC3 SPR SETX LMLN CALU DOCK4 TK1 FERMT2 HEBP1 C1QB CD180 ATP6V1H BTBD10 TMEM181 RALGDS SH3PXD2B CLN8 SQOR CFB PDE4DIP TPST1 REEP1 CLASP2 CPEB4 TNFAIP6 RGS16 CP ANXA2 NAV1 APOC2 KIF1B SLC22A23 VGLL4 RGS20 ZBTB47 RALA DENND2D ATL3 CCL8 HCFC1R1 UNK CD58 GSN RASGRP3 SASH1 SMAD2 CTNND1 IL7R ARHGAP10 TNS3 ITGB5 DIP2C URGCP CLEC5A LILRB5 EHD4 DNMT1 SERPINE1 PDGFB SH3PXD2A CTSD VAC14 MREG CHIT1 PPARGC1B TNFRSF1A CHST11 FAM20C FABP3 TRIP11 TOR1AIP2 FNDC3B ADAP2 ANKFY1 SLC16A3 ACAT2 DDR1 PDXK SDC3 SLC9D1 MAFK ANKH CLIP4 MYO1E ARHGAP22 ACOT7 CSF1 MAP1LC3C GPNMB SH3RF2 GPR157 RPS6KA2 ENPP2 SLC36A1 ATP6V0D2 NPC2 SOD2 TCTN1 HEATR5A MTHFD1 EPHB2 TNS1 TMEM273 TDRKH MYOF ARSB INF2 TRAF3 DCANP1 SRGAP1 SLC44A1 USP2 ZNF217 ZBTB38 P2RY6 RBP1 MMP14 ABCC1 DOCK10 MAML2 GPSM2 MFHAS1 VDAC1 EMP1 NRP2 OSBPL3 MKNK1 ABHD2 GMFB ZFYVE16 VSIG4 CLTA MRAS LOXL2 RNASE1 MACF1 PLXND1 SLC46A1 APOC1 GSTO1 ADO FGGY RCAN1 LIMS1 TNFRSF9 TMEM138 VOPP1 C1QA LDHA ITPR2 IL1RN TCIRG1 BCAR3 TNFAIP8 EIF4E IRAK2 ABCC5 HEXA ESR1 SFXN1 AP2A2 PLD3 IWS1 PLXNA2 ELOC SPARC A2M DNAJA4 ATP6V0E1 MEGF6 PANX1 SPATA12 SH3RF3 MLLT11 SIAH1 ZNF267 SLC9A1 C3 DTNA GPRIN3 ABHD12 KCNN4 TGFBR2 CCR5 CBLB SMAD1 BCAT1 LGI2 ACP2 KALRN SLCO4A1 SERINC5 ERCC4 RARRES1 SLC4A2 UNC5B GASK1B GNPTAB CCL2 DHRS3 CCL22 CHI3L1 HAPSTR1 SAMD4A TGFBI MAP7 ALDH3A2 CD63 PRR5L LIMA1 ENG CLN5 HMGCL RWDD2B SNX8 C1QC KMO SLC7A11 TNC LHFPL2 PI4K2A NIBAN2 PPARD EEF1E1 UBASH3B IL4I1 TTF2 MYO1C RB1 CYFIP1 PARP1 ME1 PALLD SLC12A8 SHB ARHGAP6 CNIH3 GTF2E1 AMDHD2 SLC38A9 NPL FILIP1L SLC23A2 BAG3 CORO1C RGL1 MDFIC RIMS3 ABHD6

Column: gb-2013-14-9-r99-S7.xlsx-MO_OC_Hypometh_Overexpr-Unnamed_22
Genes (447): SIAH1 SPARC SOD2 PDLIM4 PALLD NPC1 IWS1 SH3RF3 CCR5 CALU CLIC4 ITGA2 PLEKHO2 CYFIP1 CLIP4 FERMT2 TUBA1C UNC5B SCARB1 KMO TIMM10B LMLN ITPR1 GALM SAV1 DNMT1 ERCC4 DNAJA4 TNC AHRR MFHAS1 TCTN1 BCAT1 MSC SOAT1 DENND2D IL18BP SPIRE1 LOXL2 PDE4DIP TDRKH MSR1 ALAS1 DDR1 AGO2 SAMD4A SHB ANKH ZNF267 MRAS ACOT7 ARHGAP6 IRAK2 LDHA GPNMB CDK4 RHEB HTRA1 RALGDS FGGY CD109 MLPH SLC9A1 MLLT11 BTBD7 DOCK10 ZBTB47 GEN1 CCRL2 CD63 VSIG4 SH3PXD2B ITGB1BP1 LIMS1 RARRES1 SLC16A1 GMFB LPAR1 TMEM144 BCAP29 CFB HEXA CD58 ZBTB38 NPL RBP1 UAP1L1 CD40 GPSM2 ACP2 HAPSTR1 GTF2E1 PRR5L ABHD6 TBC1D2B CTSL VDAC1 NCEH1 SRGAP1 IVNS1ABP REEP1 DCANP1 RALA SERPING1 RNASE1 ELOC VAC14 HMGCL SLC12A8 CCL2 SUPT7L VOPP1 FMNL3 NFE2L1 TPM4 TTYH3 FARP1 SLC22A23 ABCA1 CP SLC9D1 MACF1 DAB2 ATP6AP2 MR1 ADARB1 ZFYVE16 UBASH3B GPD2 RORA RCAN1 SH3RF2 GSN SLAMF8 SYNRG C1QB NFU1 GPR137B AMPD3 AAK1 RAPGEF6 SPR MRTO4 ENG DHCR24 ARHGAP25 SEC22B TGFBR2 MAP7 CD68 SERINC5 TMEM138 SPRED1 SMAD2 EEF1E1 CCL8 EPHB2 TNFRSF1A ITGB5 IL7R EPAS1 GSTO1 SETX SLC6A12 SMAD1 SCOC RGS16 IFI6 YWHAG NUPR1 IL4I1 PPP2R3A GOLIM4 HEATR5A UNK WDR20 APBB2 IFT122 TMEM181 VASH1 SQOR LIMA1 ZNF217 RGL1 CLN8 USP2 LILRB5 HEBP1 GFOD1 SPRED2 AGRN HSD17B12 TNS1 MCRIP2 RB1 SDC3 ATF5 CCL22 MTHFD1 TRIP11 PDXK SFXN1 COLGALT1 PARP12 PPARA SH3PXD2A ATP6V1H DTNA CHI3L1 CPEB4 GJB2 SH3RF1 SLC23A2 INF2 BLNK TMEM273 SLC29A3 RAB10 ABCC5 LHFPL2 IL1RN AMDHD2 PDE2A HYAL2 SIRPA PARP1 CORO1C FEM1B ABCC1 C3 TNFAIP8 GALNT6 C2 CAB39L TRIM9 HGSNAT PI4K2A PPARGC1B TNFRSF9 PRELID3A TIMP2 SLC46A1 KCNMA1 TMCC1 FNDC3B C8orf76 SLC7A11 SLC7A8 RBSN CNIH3 MAML2 TRIM27 CBLB LIF SLC16A3 SPON2 NPC2 DSE KIFC3 IL18 HCFC1R1 SLC36A1 CREB3L2 PDGFC CYREN DRC9 PDGFB CLEC5A ARHGAP10 GPRIN3 EIF4E MITF MYO1C MKLN1 MYOF USP12 BMAL2 ENPP2 ABHD12 ATP2B2 AP2A2 TPST1 FABP3 CCL13 PLD1 STIP1 P2RY6 RWDD2B SLC39A1 SC5D ME1 CD81 MKNK1 DIP2C ATP6V0D2 SLCO4A1 SLC4A2 KALRN NIBAN2 S100A3 ARID5B TCIRG1 RASGRP3 BTBD10 KCNN4 ACP5 ZEB2 CD59 CHST11 CTNND1 C1QC ESR1 GSTT1 PRKCH PLXNA2 ITPR2 PANX1 TK1 GEM PLTP SPATA12 TRAF3 DYRK3 SCARB2 RETREG1 DHRS3 CLTC MGLL N4BP1 MEGF6 IGF2R PLD3 PPARG ST7 GNL3 CLASP2 YIPF4 APOC1 NAV1 DNASE2B FPR3 CCL18 BAG3 ADO NAV2 TRIP13 CTSK AP3M2 VGLL4 FNIP2 MAFK FAS TTF2 GPR68 BMP2K NUP62 FILIP1L A2M ZNF232 PHTF2 STAMBPL1 APOC2 FMNL2 CLTA FAM20C ALDH3A2 ARSB PPARD ZNF462 OSBPL3 RPS6KA2 MYO1E CTSD RIMS3 KIF1B FAM107B ATG7 MGAT5 MREG CSF1 RBM47 ADAP2 ASPH DOCK4 HSD17B4 DNAJB6 MAP1LC3C GPR157 GNPDA1 PLXND1 FCRLB RIN2 CCR1 ANXA2 EPS8 SERPINE1 PRORP MMP14 SLC38A9 GASK1B MDFIC CLN5 TIGAR HECTD2 URGCP ATL3 EMP1 TBL1XR1 PAPSS1 LRP8 TTLL5 TOR1AIP2 CD276 SLC44A1 TNFAIP6 SNX8 ADAMDEC1 RGS20 CTSB ATP6V0E1 GIPC1 ACAT2 HNMT PRKCA ANKFY1 SLAMF9 C1QA CTSZ GNS HEG1 ABHD2 BCAR3 LGI2 NRP2 FYCO1 SASH1 SEPHS2 ARHGAP22 CD180 EHD4 TNS3 CHIT1 GNPTAB CPM SPSB1 TGFBI ADORA3

Column: gb-2013-14-9-r99-S7.xlsx-MO_OC_Hypermeth_Downreg-geneNames; gb-2013-14-9-r99-S7.xlsx-MO_OC_Hypermeth_Downreg-Gen
Genes (268): SLC16A5 KCNQ1 CAVIN2 PRDM2 FRMD8 POU2F2 CFP SMAD3 ZBTB18 TRIOBP MARCKSL1 FPR2 CREB5 BCL11A GRK5 ATXN1 GP9 TNK2 AKNA ADHFE1 FLOT2 DENND3 NCOA2 MED13L CSTA MCTP2 HIP1 HAL STING1 SPRY4 ARIH2 PSRC1 TAGLN2 CMTM2 FKBP5 PRR7 SPATA13 PADI4 SERPINB2 IFRD1 RASGRP4 S100P CBX4 P2RY13 SIDT1 CD53 IFITM1 NXF1 ABTB3 CLINT1 ANKRD13D CD302 DUSP22 PADI2 NFE2 NACC2 BCL2L11 LILRA4 TLE3 PROK2 ANP32A ZBP1 JAZF1 TSPAN32 FES SBF2 F2RL1 NR4A3 RPL15 RETN DGKG SULT1A1 AMPD2 SMARCD3 P2RY14 RHOH GSTP1 ACAP1 GRK6 FYN ETS2 GNLY TAL1 SPIB TPM3 VCL P2RX1 AGTRAP KLF7 PPM1F CLIC3 ICAM3 P2RY12 CDK19 HSH2D ITGB7 NADK GALNT3 CBFA2T3 ANKRD50 PPP2R5C CYRIA MSRB3 KLF3 ANGPT1 DYSF TOP1MT MIDEAS COX19 APOBEC3A AUTS2 CAMKK2 S100Z PIP4K2A KDM4B CD69 RASAL3 ETNK1 TESC NDE1 ARMH1 FOXO3 CD300LF NBEAL2 S100A12 JAK1 RNASE2 C11orf21 TUBGCP6 STEAP4 CRISPLD2 CCDC88B IL1A FGD2 PLD4 KLF4 CARD9 SQSTM1 ADAP1 NET1 SOCS2 NKG7 SPPL3 UTRN SELL EIF4E3 GSE1 ARID3B PPP2R5E LGALS12 CXCR4 HHEX KCNE3 UBA7 VTI1A NIN PDP1 GNL1 FOXJ2 GNG2 STK16 CTNNB1 SATB1 CLEC4D FLT3 CSF3R TET2 FCAR SIPA1 NR4A2 ZBTB16 CX3CR1 CD1D CPT1A SLC2A6 MNT B3GNT5 RGS14 OSBPL5 SYTL1 CCDC88C TMC8 BCOR AREG SSBP2 KBTBD11 RAB27A CUL1 S1PR4 TNFSF4 FAM117A RASGRP2 NLRP1 MSI2 PLAAT4 CHST2 MYO15B ITGA4 MAP3K20 SPN TRMT1 PLAC8 EREG CD36 SYTL3 IRF7 BCR GRAP2 ZNF703 AOAH SIGIRR ASGR2 ULK1 WIPF1 PPP1R16B OSM MEST MS4A3 CD79B GAPT IRAG2 VSIR CD2 CDKN1C FAM110A RAB37 UBR4 ATXN7 STAT5B CLCF1 CDC42EP3 NLRP3 ARHGAP24 ZNF467 COG3 HP ARMH3 TACC1 GPBAR1 RBM33 SULF2 TSPAN2 SYMPK SHKBP1 FBXL17 GUCY1B1 GALNT2 APBB1IP ITGA2B PNOC MEIS1 TBC1D10C PRKD3 MYB IRAG1 GMDS FGFBP2 MTMR11 SPOPL ARHGAP27 SLCO3A1 ZFAND3 TUBA4A RPS6KA4 CD244 APOL3 SLC2A3 ERICH1
